Gene lists read by software from the paper's tables and supplementary files (Rummagene). Names were converted to human gene symbols, whatever the organism studied; row order is not kept.

Genes (185): PRF1, CASP9, RAF1, SHC1, KRAS, ADCY2, FGF22, SIN3A, PPP3R1, ADCY1, PTPN6, MAPK3, PRKCD, KDR, KLB, TYROBP, FGF6, CREB1, HRAS, IL13, FAS, NRAS, FGFR3, XIAP, ADCY5, FGF9, ADCY3, CHP2, PIK3R2, PRKAR2B, HCST, DPF2, IFNAR1, PPP3CB, PRKACB, PLCG1, ADCY9, RAC3, PIK3R3, FCER1G, MAP2K2, FGF17, ITGAL, ITGB1, PTK2B, RICTOR, ICAM2, PDE1B, AKT1S1, TNFRSF10B, NFATC3, PIK3CG, FOXO3, FRS2, FGF10, CALM1, CALM2, CDKN1B, EGF, ITPR3, MAPKAP1, SHC3, FRS3, FGFR4, ITPR2, MTOR, FYN, SOS1, CCT4, VAV2, FGF3, VAV1, CHP1, NFAT5, FGF1, ARAF, SH2D1A, PIK3R5, SH3BP2, PLCG2, PRKCG, MLST8, PIK3CA, BRAF, VAV3, NR4A1, PAK1, IFNAR2, PPP3CC, AKT3, IFNG, FGF18, RAC2, NFATC4, CSF2, GSK3A, SYK, ZAP70, YWHAB, PRKCE, FGF4, SHC4, NFATC1, PRKACA, ICAM1, LAT, FGFR2, MDM2, KL, FGFR1, PRKAR1B, KLRK1, TRIB3, GRK2, PDPK1, LCP2, AKT2, ITGB2, BIRC5, THEM4, CASP3, NFATC2, GAB1, RPS6KB2, PIK3R1, IFNB1, MAPK8, ADCY8, ZBTB7A, CEP43, CALM3, IL12A, TEK, FGF2, CDK1, JUND, YWHAE, CDKN1A, FGF8, PPP2CB, PRKAR2A, PPP3R2, FOS, FGF23, PIK3CB, CD244, PPP3CA, FGF5, FGF7, ADCY6, BID, PRKCA, ADCY7, BAD, SOS2, CHUK, RAC1, IFNGR1, PTEN, PTPN11, PRKCB, CD48, CASP7, PDE1A, TNFSF10, TSC2, GRB2, PHLPP1, FOXO4, FGF20, IFNGR2, SHC2, PIK3CD, MAPK1, PRKAR1A, TNF, MAP2K1, FOXO1, ADCY4, CAMK4, CD247, CD40LG, ITGA1, AKT1, FASLG
Column: Table_2.xlsx-4-_Selected_GSEA_PBMC_Figure_5-Genes_from_gene_set
Caption: a pool of PBMCs (containing equal amounts of total RNA) from three mice ( **Supplementary Table 2**)  Click here for additional data file

Genes (157): FGF9, PTPN6, PIK3R2, IL5, BCL10, MAP2K2, MAPK3, CARD11, IFNGR2, CD79B, FGFR2, INPP5D, IL12A, FGF23, RAC2, IL12B, PPP2CA, TGFB2, AKT2, CSF2, PIK3CB, CD4, FGF22, HRAS, PAK6, DAPP1, ITGB5, VAV3, LGALSL, FGF8, NFATC2, KL, IL4, CR2, TGFB3, CD19, ASAP2, NFKBIE, JUN, NFKB1, PPP3R1, PRKCA, GNB3, TRAF6, FRS2, IFITM1, FGF5, CD79A, RAC3, ABLIM3, CD40LG, KRAS, DDX20, IFNGR1, RAC1, THBS1, RAF1, FGFR1, CHP2, TPM4, MPL, PIK3CD, CBL, IKBKG, CCR1, IL12RB1, AKT1, NFAT5, STAT5B, FGF2, NFKBIB, CCR4, CXCR3, CCR2, NFATC1, PIK3R1, PLCG2, FGFR4, MAPK1, IFNG, FGF3, BRAF, CXCR4, ACSBG1, FGF7, PRKCB, IKBKB, PPP2CB, NFKBIA, BTK, FGF20, FGF18, AKT3, GSK3B, PIK3CG, VAV1, MALT1, NFATC4, FGF6, FGFR3, RASGRP3, NRAS, FGF1, ITGB1, ADCY4, IL2, CCR5, ITGA2B, PPP3R2, KLB, VAV2, ARHGAP6, PIK3CA, PPP3CB, MFAP3L, MAP2K1, LYN, CHUK, NFATC3, WASF3, FGF10, TPM1, FGF4, PIK3AP1, PIK3R3, RPS27A, IL12RB2, PDE5A, ITGB3, MTOR, CD3E, FOS, PROS1, CD22, SPRY2, UBA52, SOS2, CD72, GRB2, BLNK, IL4R, CHP1, CD81, PPP3CA, FGF17, SOS1, TGFB1, RELA, IL18R1, CD28, SYK, CCL3, MKNK1, PIK3R5, CCR7, PPP3CC, CCL4
Column: Table_2.xlsx-4-_Selected_GSEA_PBMC_Figure_5-Unnamed_20
Caption: a pool of PBMCs (containing equal amounts of total RNA) from three mice ( **Supplementary Table 2**)  Click here for additional data file

Genes (201): SHC1, MAFF, CDKN1A, FGF10, SH2B2, PIK3R1, KIF11, KRAS, FOXO4, MAPK3, AKT3, CHUK, PRKACA, ZFPM2, CABLES2, PPP2CB, AKAP10, KL, KIF23, ABL1, AKT1S1, FGF8, KLC1, FGF22, CAPZA1, KIF3C, MYB, RACGAP1, BCL2L1, FGF1, ADCY6, CALM3, SIN3A, FGF4, MLST8, MTOR, CASP9, FGFR4, FGF6, DOCK3, PRKACB, CAMK4, CDK5, THEM4, KIF22, HDAC1, UBA52, TRIM24, IRF7, GAB1, CALM1, KIF2C, PLCG1, IFNB1, IRF1, BRAF, KIF26A, HDAC2, SH2B3, RCOR1, CAPZA2, AK3, SPRY2, KDM1A, ADCY3, FGF9, RBSN, SOS1, FGFR3, MFN1, MAFG, GRK2, PRKCE, MKNK1, IL17RD, WEE1, VPS45, KLB, ADCY2, TP53, FGF23, MAP2K1, FGF5, TRIB3, EP300, FGF7, GRB2, KIF9, HDAC5, KIFAP3, ADCY5, FRS2, DOCK10, PRKCD, GATA4, GATA6, PTEN, PHLPP1, DOCK2, KIF5A, CBL, YWHAB, DPF2, KLC2, ADCY1, DOCK6, ETV5, DOCK5, ADCY4, RAC1, CABLES1, CDC42, ITPR2, MDM2, MAPK13, DOCK1, AKT2, ZFPM1, GSK3A, KIF5B, IRF3, DOCK8, GATA5, MAP2K2, ITPK1, AKT1, RAC3, RAB5A, FOXO1, RICTOR, DOCK9, FGF20, EHD1, TSC2, EGF, MAPK1, FGF3, ADCY7, FGFR2, CDK1, FGFR1, SH2B1, MAFK, CDK2, PIK3CA, RAF1, RPS27A, CREB1, KIF15, NFE2, PRKAR2A, PPP2CA, MFN2, PDE1B, FRS3, CDKN1B, PRKCA, IRF2, KIF2B, PRKAR2B, GATA1, NRAS, KLC4, HMG20B, FGF2, CALM2, HRAS, CSNK2A1, SH2D1A, GATA2, MAPKAP1, KIF3B, ADCY8, PRKCG, KIF18A, CD7, PRKAR1B, KIF20A, PIK3CD, ITPR3, AKAP1, RAD51B, CBX5, ADCY9, PRKAR1A, EHD2, DOCK4, BAD, JMJD1C, PDPK1, RPS6KB2, RAD51C, FGF17, FGF18, KLC3, NR4A1, FOXO3, JAK2, KIF2A, PDE1A, GATA3
Column: Table_2.xlsx-4-_Selected_GSEA_PBMC_Figure_5-Unnamed_21
Caption: a pool of PBMCs (containing equal amounts of total RNA) from three mice ( **Supplementary Table 2**)  Click here for additional data file

Genes (164): PIK3CG, CEP43, CDC42, KLB, RAC2, C3AR1, FGF18, ADCY2, FYN, FGF2, FGF4, VAV1, FOXO4, PIK3R3, PRKAR1A, CDKN1B, RPS27A, CFLAR, CBL, CDK1, CALM1, BCR, YWHAB, FGF9, FCER1G, THEM4, COL1A2, TGM2, PRKACA, FGFR1OP2, PLCG2, MYO18A, PRKAR2B, PRKAR2A, PDPK1, PRKCZ, PIK3R6, FGF8, PRKCD, GRK2, JUN, TRIM24, BRAF, ADCY3, AKT1S1, RHAG, ITGAM, MKNK1, TRIB3, FGF3, PRKCE, FGFR2, FOXO1, HRAS, PRKCG, NR4A1, KCNH2, SYK, CD2, CAMK4, STAT3, CPSF6, SPRY2, CHUK, GSK3A, ADCY7, AQP1, PDE1A, FGF23, CD24, PIK3R5, RHOG, SNCA, AKT1, FGFR4, CNTRL, PIK3CD, RAC1, ADCY6, PIK3CA, ITPR3, TSC2, ITPR2, FOXO3, NRAS, C5AR1, FGFR1, ABCB6, PRKAR1B, ADCY1, SLC40A1, STAT5B, CDKN1A, SHC1, LAT, ELANE, ZMYM2, SOS1, PDE1B, SLC4A1, MAPK1, PLCG1, ADCY5, FGF20, KRAS, PPP2CB, UBA52, FGF5, STAT5A, PHLPP1, PIK3R1, RICTOR, MLST8, FGF7, RPS6KB2, PIK3CB, GRB2, CD3G, MDM2, CALM2, FGF22, RAF1, IL17RD, IL1A, LTF, PRKACB, XIAP, PIK3R2, FGF10, MAPK3, FGFR3, RBL1, FGF17, MAP2K1, ADCY8, PPP2CA, ADCY9, AKT3, NEDD4L, MAPKAP1, CASP9, VAV3, MTOR, CUX1, FGF6, FRS2, FRS3, CREB1, CALM3, PRKCA, PTEN, GAB2, LYN, LCP2, MAP2K2, RHOB, FGF1, GAB1, RHOA, BAD, KL, ADCY4, PROK2, AKT2
Column: Table_2.xlsx-4-_Selected_GSEA_PBMC_Figure_5-Unnamed_22
Caption: a pool of PBMCs (containing equal amounts of total RNA) from three mice ( **Supplementary Table 2**)  Click here for additional data file

Genes (286): RAC1, CFD, CD8A, NFKBIA, PIK3CG, MAPK13, IKBKG, CALM2, CD9, F2RL2, PAK6, GNAI3, GNB2, SOS1, GNAQ, IL5, FCER1G, GNG2, RAP1B, ACTN1, NCK1, CDK4, SERPINF2, THPO, VWF, CDC42, PPBP, PIK3R2, E2F4, PECAM1, ARRB1, WDR1, ARRB2, PPP3R1, PIK3R6, DGKG, GNA14, NFKBIE, GNB4, SRGN, DGKD, RAPGEF3, LAMP2, PF4, PPP3CC, LEFTY2, KNG1, PRKCG, GNG11, ABCC4, GNA11, RELA, EGF, TRPC6, GNAI2, CD63, PTPN6, PAK3, SCG3, CTLA4, VAV1, ICOS, GRB2, PIK3R3, CRK, AKT2, PRKCA, PPP3CB, RHOA, VEGFA, FN1, VAV3, MAPK14, MAP2K7, HABP4, GNGT2, MKNK1, DGKK, CD8B, TIMP1, DGKH, NFAT5, MGLL, GNG8, P2RY1, NFATC2, ADRA2A, GNB1, MAP2K1, YWHAZ, BCL10, GNA12, PLEK, KRAS, TLN1, PIK3CB, ACSBG1, PLCG2, AKT1, CBLC, CARD11, NFKBIB, DGKQ, VAV2, VEGFB, PLCG1, PDE5A, PROS1, ITGB5, RASGRP2, PTPN1, CBLB, MAPK1, TRPC3, PDK1, HRG, FGA, PDPK1, IFNG, GNA15, GNG10, CSNK2A1, PIK3CD, CLU, VCL, SHC1, CALU, ADRA2B, PRKCH, LYN, LCP2, BRPF3, GNB5, MAPK3, NFATC3, PTK2, GNAI1, DGKE, MAP3K14, LGALSL, PAK4, NFATC1, ALDOA, CSK, TMSB4X, RAF1, F13A1, NFKB1, MAPK11, CALM3, GNG3, PIK3R1, CD3E, CHUK, PRKCZ, JUN, CRKL, PAK1, PTPRC, ZAP70, HRAS, VEGFD, TRPC7, RAPGEF4, CALM1, FOS, P2RY12, TNF, GP1BA, WASF3, DGKA, ITPR2, BCAR1, COL1A2, CD3D, GP1BB, GSK3B, ABLIM3, F2, CHP2, MAPK12, GNG12, RHOG, RHOB, TBXA2R, TGFB3, NRAS, IL2, IL4, HSPA5, FGB, CAP1, FYN, RAP1A, APP, PRKCQ, MPL, F5, GNG4, IL18, GP9, THBS1, RAC2, F2RL3, SERPINE1, SOS2, SPARC, IL1B, MAP3K8, GNB3, MMRN1, PRKCE, CD4, ITPR3, PIK3R5, PFN1, TPM4, GNG7, RASGRP1, CD36, ACTN2, CCT4, DAGLB, PAK2, GNGT1, NCK2, PRKCB, VEGFC, MFAP3L, ASAP2, AKT3, TEC, CD40LG, PPP3CA, MAP2K2, F8, FGG, CSF2, TGFB1, PDCD1, ITK, CD28, CBL, IL10, LAT, NFATC4, TGFB2, ACTN4, CD3G, ARHGAP6, ITGA2B, GP5, SELP, TUBA4A, GNG5, CHP1, SYK, CD5, GNG13, F2R, ITGB3, PDE1B, STX4, SOD1, MAPK9, PAK5, DGKI, IKBKB, PIK3CA, APBB1IP, ALB, CFL1, GNA13, SERPING1, PRKCD, PPP3R2, PLA2G4A, TPM1, PDGFA, DAGLA, CD247, APOA1, MALT1, PDGFB, DGKB, DLG1
Column: Table_2.xlsx-4-_Selected_GSEA_PBMC_Figure_5-Unnamed_23
Caption: a pool of PBMCs (containing equal amounts of total RNA) from three mice ( **Supplementary Table 2**)  Click here for additional data file

Genes (132): KIF20A, CAPZA2, PIK3R1, SOCS1, DOCK2, KLC2, DOCK3, RACGAP1, KLC4, PRKACA, GATA5, IRF7, ITPK1, IL2, VPS45, FGG, DOCK1, JAK2, CCL3, AKAP1, CCR1, MFN2, KIF2B, KIF22, DOCK8, WEE1, NFE2, IL12A, IL4, KIF26A, CBX5, KIF5B, DOCK5, IL4R, RCOR1, RAC1, HDAC2, SH2B1, CABLES2, MYB, EHD2, JMJD1C, CAPZA1, GATA1, CDK2, IL12B, JUND, RBSN, GATA2, PRKACB, KIF2C, CCR5, IRF1, DOCK4, HMG20B, CABLES1, HDAC1, MFN1, GATA6, CD40LG, GATA3, KLC1, CCR4, IL12RB2, IL5, EHD1, NRAS, RAD51B, EP300, CD4, DOCK6, CDK5, MAFG, CDC42, TP53, AKAP10, MAFK, KLC3, SIN3A, KIF2A, TGFB1, TGFB2, MAFF, PRKAR2B, LAT, KDM1A, CXCR3, CD28, IRF2, IL6ST, MAPK14, CSF2, PRKAR1A, ZFPM1, CCR7, SH2B3, KIF18A, KIF5A, DOCK10, AK3, RPS27A, ZFPM2, PRKAR1B, KIF23, ABL1, IL12RB1, KIF3B, PPP2CB, SH2B2, KIF15, IFNGR1, CXCR4, KIF9, KIF3C, FRS2, STAT5B, GATA4, RAD51C, IFNB1, CCR2, TGFB3, RAB5A, PRKAR2A, IL18R1, KIFAP3, DOCK9, IFNGR2, IRF3, IFNG, KIF11, CCL4, BTK
Column: Table_2.xlsx-4-_Selected_GSEA_PBMC_Figure_5-Unnamed_24
Caption: a pool of PBMCs (containing equal amounts of total RNA) from three mice ( **Supplementary Table 2**)  Click here for additional data file

Genes (429): MAPK14, RHOA, ITGA3, SPN, KCNMB2, STIM1, SH2B2, SLC3A2, ITGAV, NFKBIA, DGKK, PDE6A, SLC7A9, GNG12, HSPA5, PRKCA, KIF22, PRKG2, ACTN4, NFE2, PDE10A, VEGFB, ALDOA, TBXA2R, PTGIR, MAPK8, GNA13, DOCK5, EHD1, GP9, GP1BB, RCOR1, C1QBP, KLC2, TUBA4A, SIRPA, ESAM, RBSN, APOA1, MGLL, CABLES1, PTK2, IRF3, ATP2A3, PIK3R1, SLC7A5, F9, ITGB3, PPP2R5A, CD63, PRKCB, NFATC2, GUCY1B1, KLC3, VCL, HRAS, MERTK, DOCK2, GNB5, SLC8A3, KIF2C, PIK3CG, DGKD, SERPING1, MYB, LCP2, PPP2R5D, KIF26A, PPP2R1B, IFNB1, P2RY12, RHOB, P2RX1, PTPN1, GAB1, ARRB2, THPO, KIFAP3, CDK5, F10, KIF11, CSK, FYN, PPP3CA, ATP2A2, DGKA, EP300, STAT5B, AKT3, PLCG1, NRAS, ITGA5, KCNMB3, SH2B1, JAM2, FGA, ZBTB7A, RAB5A, CD47, PDE3B, TP53, OLR1, CD19, NOS2, DGKG, RASA1, SOS1, KIF5B, PPP2R5E, RASGRP1, CAPZA1, TEK, DAGLB, SLC7A11, RAP1A, AK3, ITGA2B, GP1BA, CALM2, PRKAR1B, PLA2G4A, PIK3CB, SLC7A7, FGR, PPP3CC, HRG, ATP2A1, MAPK1, NFATC4, LAT, PIK3R2, SLC16A8, ARRB1, VEGFD, RHOG, F11R, LYN, DOCK10, TFPI, GATA5, SLC7A6, DOCK3, PLAT, TLN1, GNA11, PPP3CB, ADRA2B, JMJD1C, ABL1, SLC8A2, CD3E, ATP1B3, GNG7, RELA, ATP2B3, GNAQ, GNA12, PTPN11, VWF, PRKCQ, GNA14, CALU, PRKCG, PRKAR2B, F2R, LAMP2, PPP2CB, F11, ANGPT2, ANGPT4, DAGLA, HMG20B, CXADR, VEGFA, CD48, KLC1, GNG11, MAP3K1, JAM3, GNGT1, MFN1, MAG, ACTN2, GNG5, WDR1, VAV1, GNAI1, MAFF, RAC1, JAK2, CDC42, RAP1B, FGG, EHD2, RACGAP1, KIF23, ATP1B1, PPP2R5B, DGKE, CD36, FCER1G, TRPC6, KDM1A, GUCY1A1, PDE9A, TIMP1, GNA15, SOD1, PDE6B, MPL, IRF1, KCNMB1, GNAS, GNB3, CRK, YWHAZ, PDE2A, GNAI3, PLCG2, CAV1, AKAP1, ITGB1, PLAUR, DGKH, GNG8, PECAM1, FN1, PIK3CA, GNGT2, CALM1, F7, ABCC4, TGFB2, GATA2, RAD51B, F3, ACTN1, F2, PIK3R6, RAF1, KRAS, GATA1, PDE1A, KIF18A, VAV3, PF4, LEFTY2, PPP2R5C, SERPINE1, RAPGEF4, IRF2, PTPN6, APOB, KNG1, JAML, ZFPM2, KIF3C, SLC8A1, CAPZA2, SLC16A3, CD3D, PDE1B, CD9, RAD51C, CDK2, ATP1B2, PDE11A, HDAC1, NFKB1, DGKI, HABP4, ALB, SIN3A, NOS1, DGKQ, MAFG, GNB1, HDAC2, DOCK9, ITPR2, CD2, MMRN1, GRB14, CALM3, NFATC1, WEE1, MFN2, TRIB3, FOS, AKT2, BCAR1, PPP2CA, PTPN7, TRPC3, KIF15, THBS1, GNG3, PROC, DOK2, DOCK4, ANGPT1, ELK1, SHC1, F5, F8, SELP, ITGAM, TGFB3, PRKAR2A, PDE3A, TGFB1, KIF9, GRB2, KIF2B, GNG13, JUN, NCOR2, PDE5A, F2RL2, GATA6, PPBP, EGF, NFATC3, TREM1, KCNMB4, SERPINC1, COL1A2, P2RY1, PDE6G, ITGAX, DOCK6, ADRA2A, F13B, MAFK, SPARC, GATA3, SYK, CAP1, APP, PRKG1, GRB7, KLC4, BSG, RAC2, DOCK8, GNG10, KLKB1, GNB4, CFD, ZAP70, PRKACB, MAP2K4, ITGA2, STX4, GNG2, VEGFC, PDPK1, PIK3R5, PDGFB, PDGFA, RASGRP2, SH2B3, ATP2B2, AKT1, ITGAL, TMSB4X, F12, MAP2K3, ZFPM1, CFL1, LRP8, SLC16A1, GNG4, PIK3R3, PRKCD, MAP2K1, NOS3, PRKCH, DOCK1, PRKCZ, KIF5A, KLB, PRKCE, PLAU, SLC7A10, PPIL2, IRF7, KIF2A, TLR7, THBD, PLEK, APBB1IP, GNB2, GNAI2, SCG3, GP5, IRAG1, GATA4, DGKB, MAPK3, SRGN, F13A1, CD3G, SELL, BRPF3, ORAI1, VPS45, TRPC7, CD247, ITPK1, CABLES2, CLU, PRKAR1A, PROS1, F2RL3, KIF20A, KIF3B, PFN1, CBX5, GUCY1A2, ITPR3, PRKACA, RAPGEF3, ITGB2, SLC7A8, AKAP10, SERPINF2, FGB, L1CAM
Column: Table_2.xlsx-4-_Selected_GSEA_PBMC_Figure_5-Unnamed_25
Caption: a pool of PBMCs (containing equal amounts of total RNA) from three mice ( **Supplementary Table 2**)  Click here for additional data file

Genes (200): GNG3, RHOB, SHC1, CSK, RASGRP2, F2RL2, DAGLA, PTK2, TLN1, ITPR2, SPARC, DGKQ, PLCG2, GNG4, PIK3R3, COL1A2, CFD, ACTN1, SOS1, PROS1, SRGN, PIK3R2, F2RL3, VAV3, FN1, VAV1, GNG7, GNB1, NFKB1, FGF6, MYC, CAP1, JAK2, GNA14, ACTN2, GNB5, WDR1, TIMP1, MMRN1, SCG3, EGF, ALB, BCAR1, DGKD, PLA2G4A, GNA12, IL18R1, LYN, FGA, GNG8, MGLL, F2, DGKG, RAPGEF4, THBS1, PDGFB, GNAQ, SERPING1, RAP1A, SOD1, VEGFA, PIK3R5, GNAI1, ITGA2B, DAGLB, PECAM1, DGKB, PRKCE, ADRA2A, PRKCH, RAPGEF3, MAPK14, KIF26A, RHOG, FGG, FCER1G, PIK3R6, DGKK, GP9, APOA1, GNA11, TGFB1, CD9, TMSB4X, YWHAZ, ALDOA, F8, CASP9, FYN, VWF, ARRB2, AKT3, HSPA5, GNGT1, F2R, ETS1, PIK3CB, SERPINE1, CALU, AKT2, TUBA4A, PLEK, PRKCA, PRKCQ, P2RY1, PTPN1, GNGT2, TGFB2, CALM1, BRPF3, MAPK3, SERPINF2, FGB, MPL, PRKCB, APBB1IP, F13A1, LAMP2, GNA15, PIK3CG, RAC2, GNG12, VEGFC, DGKA, PF4, VEGFD, TLR2, DGKH, SELP, MAPK1, RAF1, GP5, P2RY12, IL2, RAP1B, GNB4, ARRB1, JUN, TRPC6, TNFSF10, CD36, ITGB3, HABP4, GNG2, PRKCG, DGKI, TRPC3, APP, F5, GNAI2, GNG5, TGFB3, PFN1, KNG1, GRB2, GNG13, VCL, GNA13, RAC1, CDC42, LCP2, AKT1, PDPK1, GNB2, PIK3R1, PIK3CA, CALM2, TRPC7, GP1BA, STX4, GNG11, ADRA2B, TLR9, CFL1, ACTN4, CALM3, GSK3B, PRKCZ, RHOA, ITPR3, SYK, GNAI3, RASGRP1, PRKCD, THPO, TBXA2R, LAT, PDGFA, DGKE, CRK, HRG, CLU, LEFTY2, ABCC4, GNG10, GP1BB, GNB3, PPBP, VEGFB, CD63
Column: Table_2.xlsx-4-_Selected_GSEA_PBMC_Figure_5-Unnamed_26
Caption: a pool of PBMCs (containing equal amounts of total RNA) from three mice ( **Supplementary Table 2**)  Click here for additional data file

Genes (51): STAT3, ITGA2B, ITGAX, CSK, FGG, F2, PTK2, SOS1, SHC1, JUN, IKBKB, RAP1B, GP5, ITGA1, PTPN1, FGA, THPO, TLN1, PIK3CA, BCAR1, CRK, RAP1A, SYK, NTF4, GP1BA, CALM2, PLA2G2E, VWF, GP1BB, MPL, RBL2, CBL, RASGRP1, FGB, PLCG1, PIK3R2, ADRA2A, BTK, RAPGEF3, GP9, NFKBIE, CBLC, FN1, APBB1IP, RAPGEF4, RASGRP2, AKT1, ADRA2B, GRB2, PDPK1, ITGB3
Column: Table_2.xlsx-4-_Selected_GSEA_PBMC_Figure_5-Unnamed_27
Caption: a pool of PBMCs (containing equal amounts of total RNA) from three mice ( **Supplementary Table 2**)  Click here for additional data file

Genes (89): HRG, SOS1, ACTN1, PFN1, TGFB3, VEGFA, HABP4, IL1RN, VAV2, F5, CD36, APP, LEFTY2, CAP1, PIK3CA, TGFB2, PDGFA, TLN1, SELP, CLU, PLEK, LAMP2, F8, FN1, VEGFC, CALM2, PDGFB, HSPA5, EGF, THBS1, WDR1, TRAF6, PPBP, SERPINE1, PLA2G10, MMRN1, CALM3, VEGFB, TMSB4X, PROS1, ALB, APOA1, TLR4, VEGFD, ITGA2B, SRGN, ITGB3, TIMP1, TUBA4A, BAD, PRKCA, SERPINF2, SCG3, ACTN4, PECAM1, CFD, CD63, KNG1, PLCG1, HCST, F13A1, ABCC4, SPARC, TGFB1, CFL1, JUN, ACTN2, AKT1, CALU, PF4, BCL2, PLA2G2E, SERPING1, VCL, ALDOA, KL, BRPF3, VWF, FGB, PRKCG, FGA, SOD1, CALM1, CDK5, CD9, PRKCB, FGG, IL12A, STX4
Column: Table_2.xlsx-4-_Selected_GSEA_PBMC_Figure_5-Unnamed_28
Caption: a pool of PBMCs (containing equal amounts of total RNA) from three mice ( **Supplementary Table 2**)  Click here for additional data file

Genes (18): FGFR1, RELA, IFNG, SIN3B, SYK, BAD, FRS2, JUN, PLCG1, SHC4, WEE1, MAP3K8, CD247, STAT3, PIK3R1, IL6R, PLA2G10, GSK3B
Column: Table_2.xlsx-4-_Selected_GSEA_PBMC_Figure_5-Unnamed_29
Caption: a pool of PBMCs (containing equal amounts of total RNA) from three mice ( **Supplementary Table 2**)  Click here for additional data file

Genes (19): JAK2, ELK1, MLST8, PPP2CA, MAPK13, ETV3, FOS, RAPGEF3, RAC2, PLCG1, MAPKAP1, CRK, MAP3K1, VAV2, AKT1, IL1RAP, CDC37, IL10, IL3
Column: Table_2.xlsx-4-_Selected_GSEA_PBMC_Figure_5-Unnamed_30
Caption: a pool of PBMCs (containing equal amounts of total RNA) from three mice ( **Supplementary Table 2**)  Click here for additional data file

Genes (105): GATA6, CABLES1, PRKAR2B, RAC2, KIF26A, HMG20B, KIF9, HDAC1, DOCK3, KIF5B, KIF3C, RAC1, JAK2, WEE1, KLC3, RACGAP1, GATA1, GATA2, GATA5, KIFAP3, EHD1, PRKAR1A, KIF18A, KIF3B, KLC2, DOCK4, KRAS, KIF23, VPS45, ITPK1, MAFK, ZFPM1, JMJD1C, KIF11, CAPZA2, DOCK2, NFKBIE, IFNB1, FOS, SH2B2, MFN2, AK3, KIF20A, BRAF, AKAP10, CDC42, PRKAR2A, AKAP1, RBSN, PRKACB, RAB5A, JAK1, KIF22, NFE2, RAD51B, DOCK8, DOCK6, DOCK10, GATA3, TP53, KDM1A, DOCK9, IRF3, SOS1, UBA52, MAPK13, CAPZA1, DOCK5, IRF2, SERPINF2, KIF15, KLC1, KIF5A, CD80, ZFPM2, ABL1, CBX5, IRF7, RCOR1, KLC4, PRKACA, RAD51C, EP300, CDK5, GATA4, PIK3AP1, HDAC2, MFN1, SIN3A, KIF2C, KIF2B, KIF2A, SH2B3, EHD2, SH2B1, IRF1, CD3D, CDK2, CASP7, MAFG, DOCK1, PRKAR1B, MAFF, MYB, CABLES2
Column: Table_2.xlsx-4-_Selected_GSEA_PBMC_Figure_5-Unnamed_31
Caption: a pool of PBMCs (containing equal amounts of total RNA) from three mice ( **Supplementary Table 2**)  Click here for additional data file

Genes (19): PTPN6, TOLLIP, PIK3CA, PIK3R5, TYK2, ETS2, HRG, FGF10, VAV2, NRAS, IL10, IFNG, CD3G, STAT4, HSP90AA1, BIRC5, GSK3B, PRKCB, HSPB1
Column: Table_2.xlsx-4-_Selected_GSEA_PBMC_Figure_5-Unnamed_32
Caption: a pool of PBMCs (containing equal amounts of total RNA) from three mice ( **Supplementary Table 2**)  Click here for additional data file

Genes (17): VAV2, SCG3, SPRY2, IFNGR2, MAPK3, PLA2G12A, AKT2, CSF1, MAPK13, CD22, TAB1, GRB2, CD40, PIK3R1, MAPK12, ITGB1, IL12RB2
Column: Table_2.xlsx-4-_Selected_GSEA_PBMC_Figure_5-Unnamed_33
Caption: a pool of PBMCs (containing equal amounts of total RNA) from three mice ( **Supplementary Table 2**)  Click here for additional data file

Genes (36): ITGA2B, FGF9, IL4, ITGB3, TPM1, ELK1, THBS1, E2F1, ABLIM3, ASAP2, GAB1, GRB2, WASF3, TGFB2, TPM4, STAT4, CD8B, PLA2G4B, CD72, TUBA4A, MAP2K2, PROS1, LGALSL, IL2RG, PDE5A, ACSBG1, ARHGAP6, HRAS, PIK3CG, ITGB5, CSF2, IRAK3, FYN, CASP9, MFAP3L, MPL
Column: Table_2.xlsx-4-_Selected_GSEA_PBMC_Figure_5-Unnamed_34
Caption: a pool of PBMCs (containing equal amounts of total RNA) from three mice ( **Supplementary Table 2**)  Click here for additional data file

Genes (108): KIF18A, IRF2, WEE1, MAFG, RBSN, TP53, MAP2K2, KLC3, EHD2, KIF3B, FGFR2, RAC1, HMG20B, RACGAP1, KIFAP3, CDK2, HRAS, DOCK9, PRKCE, MAFF, JAK2, PRKAR1B, KIF2A, DOCK6, KIF2C, RAD51B, JMJD1C, PRKAR1A, KIF9, KIF11, RAD51C, MAP3K14, MYB, SHC4, DOCK2, CDC42, RAB5A, KLC4, NRAS, AKAP10, IFNB1, HDAC1, PRKACA, GATA4, GATA2, MFN2, KIF2B, FOS, ZFPM2, KIF26A, KIF15, GATA6, RCOR1, NFE2, IRF7, MAFK, KLC1, KLC2, DOCK5, SH2B2, CAPZA1, KIF3C, PRKAR2A, VPS45, GATA5, DOCK8, PRKAR2B, ITPK1, CBL, KIF22, PRKACB, SIN3A, SH2B1, KIF5A, HDAC2, ABL1, EP300, IL12B, AKAP1, SH2B3, CUX1, JUN, RAC2, CDK5, KDM1A, EHD1, DOCK4, DOCK10, KIF5B, CAPZA2, DOCK1, IRF3, MFN1, KIF20A, FAS, AK3, IL12RB1, GATA1, KIF23, GATA3, CEBPB, CBX5, DOCK3, CABLES1, ZFPM1, CABLES2, TGFB2, IRF1
Column: Table_2.xlsx-4-_Selected_GSEA_PBMC_Figure_5-Unnamed_35
Caption: a pool of PBMCs (containing equal amounts of total RNA) from three mice ( **Supplementary Table 2**)  Click here for additional data file

Genes (16): IL2RB, RAC2, PRKAR2B, PPP3R1, ANPEP, CSF1R, PIK3R5, CD86, IRAK1, NFKBIE, JAK1, JUN, FGF7, RASA1, KIF15, TYK2
Column: Table_2.xlsx-4-_Selected_GSEA_PBMC_Figure_5-Unnamed_36
Caption: a pool of PBMCs (containing equal amounts of total RNA) from three mice ( **Supplementary Table 2**)  Click here for additional data file

Genes (200): FGG, TBXA2R, MAPKAPK3, FGA, RHOB, LEFTY2, LAT, CLU, PIK3CB, CALM1, RASGRP1, TGFB1, CD63, GNB4, MAPK9, P2RY12, DGKA, HSPA5, FGF17, CD9, CRK, SYK, MPL, GNAI3, TGFB2, HABP4, GNG4, ACTN4, GNB2, GNG7, SRF, TRPC3, SCG3, PIK3R3, SELP, STX4, F2R, ABCC4, DGKQ, GNG5, PRKCD, COL1A2, MMRN1, PLCG2, GNAQ, DGKI, RAC1, PFN1, DGKH, RAP1A, CALM2, MAPK3, TIMP1, ARRB2, VAV3, DGKD, F2RL3, ALB, BCAR1, MGLL, GNA13, GNG3, GNGT1, PIK3R2, ITGA2B, CALU, CSK, PDGFB, PLA2G4A, VCL, PIK3CA, THPO, GP9, FGFR4, CFD, AKT3, APOA1, DGKE, SHC1, SERPING1, RAF1, PRKCH, PROS1, RAP1B, VEGFC, F2, MAPK1, STAT2, GNA14, PRKCA, GNG2, VEGFB, GNAI1, PDGFA, HRG, GNA11, CFL1, F8, FCER1G, PRKCG, PF4, P2RY1, IRAK3, PDPK1, GNB3, GNG12, CDC42, PRKCE, GNAI2, PLEK, PIK3CG, GNG8, EGF, DAGLB, SERPINE1, DAGLA, SERPINF2, ALDOA, THBS1, PTPN1, LAMP2, SPARC, VEGFA, VAV1, GNG11, LYN, VWF, F13A1, PIK3R1, FN1, TGFB3, SOS1, GP1BA, TRPC7, RAPGEF3, CD36, GNA12, LCP2, GNG10, FGB, APBB1IP, AKT2, F2RL2, ITGB3, DGKB, ADRA2A, F5, APP, FYN, PIK3R6, PRKAR2B, MAPK14, SOD1, PRKCZ, ACTN2, RASGRP2, ADRA2B, GP5, AKT1, CAP1, GNA15, TUBA4A, ARRB1, GNG13, RHOG, MTOR, TMSB4X, FOS, PECAM1, GRB2, PIK3R5, SRGN, TRPC6, ACTN1, GNB5, YWHAZ, PPBP, DGKK, TLR2, KNG1, GNB1, BRPF3, RHOA, TLN1, RAPGEF4, PRKCB, CALM3, GP1BB, RAC2, ITPR2, ITPR3, IL12B, MAPK11, PTK2, IRAK1, GNGT2, VEGFD, PRKCQ, DGKG, WDR1
Column: Table_2.xlsx-4-_Selected_GSEA_PBMC_Figure_5-Unnamed_37
Caption: a pool of PBMCs (containing equal amounts of total RNA) from three mice ( **Supplementary Table 2**)  Click here for additional data file

Genes (50): GP9, GP1BA, ADRA2A, SOS1, ITGB3, MAP2K2, GRB2, FGF22, RAPGEF3, TGFB3, VWF, AKT1, PTK2, F12, RASGRP2, MPL, CSK, TLN1, APBB1IP, GP1BB, IL5, INPP5D, ADRA2B, JAK3, BCAR1, FN1, CRK, PDPK1, RAP1B, SHC1, RAP1A, ITGA2B, RASGRP1, PIK3R3, THPO, GP5, FGB, IFNAR2, PSEN1, BAD, FGG, FGA, PTPN1, RAPGEF4, MAPK3, MAP2K6, SYK, F2, ITGA4, MAPK9
Column: Table_2.xlsx-4-_Selected_GSEA_PBMC_Figure_5-Unnamed_38
Caption: a pool of PBMCs (containing equal amounts of total RNA) from three mice ( **Supplementary Table 2**)  Click here for additional data file

Genes (14): SH2B3, CD36, MKNK1, MAP3K14, HRAS, FAS, FOS, CCR5, PPP3R1, RAF1, PLA2G2A, MAP2K2, FGF3, GRB2
Column: Table_2.xlsx-4-_Selected_GSEA_PBMC_Figure_5-Unnamed_39
Caption: a pool of PBMCs (containing equal amounts of total RNA) from three mice ( **Supplementary Table 2**)  Click here for additional data file

Genes (11): RAC1, FGF5, PLA2G2A, JUN, PIK3CG, SOCS3, MYD88, PLA2G2D, PLCG1, MAP3K1, TMSB4X
Column: Table_2.xlsx-4-_Selected_GSEA_PBMC_Figure_5-Unnamed_40
Caption: a pool of PBMCs (containing equal amounts of total RNA) from three mice ( **Supplementary Table 2**)  Click here for additional data file

Genes (12): PIK3R5, PLA2G2D, CD28, FGF23, TGFB1, JAK1, PPP3R1, LCP2, CHUK, IRS1, F11, RPS27A
Column: Table_2.xlsx-4-_Selected_GSEA_PBMC_Figure_5-Unnamed_41
Caption: a pool of PBMCs (containing equal amounts of total RNA) from three mice ( **Supplementary Table 2**)  Click here for additional data file

Genes (12): TNF, BID, PRKCB, RAF1, ADCY8, RELA, SLC16A8, IL1A, FGF8, GRB2, MAPK9, PIK3CG
Column: Table_2.xlsx-4-_Selected_GSEA_PBMC_Figure_5-Unnamed_42
Caption: a pool of PBMCs (containing equal amounts of total RNA) from three mice ( **Supplementary Table 2**)  Click here for additional data file

Genes (13): MAPK14, MAPK7, PLCG1, SRF, CHUK, BAD, PLA2G4A, FGF4, ECSIT, SHC1, IKBKG, MYO18A, MAP2K4
Column: Table_2.xlsx-4-_Selected_GSEA_PBMC_Figure_5-Unnamed_43
Caption: a pool of PBMCs (containing equal amounts of total RNA) from three mice ( **Supplementary Table 2**)  Click here for additional data file

Genes (13): RAF1, FGF1, PDE6G, NFKB1, STAT5A, MAPK8, LCP2, IFNB1, IKZF3, PRKCB, BDNF, GAB1, IL1R1
Column: Table_2.xlsx-4-_Selected_GSEA_PBMC_Figure_5-Unnamed_44
Caption: a pool of PBMCs (containing equal amounts of total RNA) from three mice ( **Supplementary Table 2**)  Click here for additional data file

Genes (13): RAPGEF1, RAC1, FYN, JAK1, NFAT5, RBSN, RELA, IRAK4, MAP2K6, MAP2K4, MAPK1, KLB, PLA2G4A
Column: Table_2.xlsx-4-_Selected_GSEA_PBMC_Figure_5-Unnamed_45
Caption: a pool of PBMCs (containing equal amounts of total RNA) from three mice ( **Supplementary Table 2**)  Click here for additional data file

Genes (12): IFNGR1, NMI, CRK, NFKBIA, PRKCE, INPP5D, PDK1, FGFR3, HRAS, DAPP1, PRKCB, CALM1
Column: Table_2.xlsx-4-_Selected_GSEA_PBMC_Figure_5-Unnamed_46
Caption: a pool of PBMCs (containing equal amounts of total RNA) from three mice ( **Supplementary Table 2**)  Click here for additional data file

Genes (12): VAV3, E2F1, BRAF, MAPK12, PRKCQ, RAF1, ALDOA, CALM1, FGF2, RAP1B, TLR4, IRAK2
Column: Table_2.xlsx-4-_Selected_GSEA_PBMC_Figure_5-Unnamed_47
Caption: a pool of PBMCs (containing equal amounts of total RNA) from three mice ( **Supplementary Table 2**)  Click here for additional data file

Genes (9): FASLG, MYD88, RAC1, MAP2K2, IL10, NFAT5, MAPK3, PPP3CA, C3
Column: Table_2.xlsx-4-_Selected_GSEA_PBMC_Figure_5-Unnamed_48
Caption: a pool of PBMCs (containing equal amounts of total RNA) from three mice ( **Supplementary Table 2**)  Click here for additional data file

Genes (11): LCP2, GRB2, RAF1, SOS1, MAPK11, CBL, STAT5A, NCF4, ICAM1, IRS1, HDAC1
Column: Table_2.xlsx-4-_Selected_GSEA_PBMC_Figure_5-Unnamed_49
Caption: a pool of PBMCs (containing equal amounts of total RNA) from three mice ( **Supplementary Table 2**)  Click here for additional data file

Genes (11): IKBKG, GNG12, KIDINS220, MARCKSL1, PTPN11, PIK3R1, CHUK, PPP3CA, GAB2, FGF18, RPS6KB1
Column: Table_2.xlsx-4-_Selected_GSEA_PBMC_Figure_5-Unnamed_50
Caption: a pool of PBMCs (containing equal amounts of total RNA) from three mice ( **Supplementary Table 2**)  Click here for additional data file

Genes (11): FYN, KLRK1, FGF20, SELP, PDK1, PRKACA, PIK3R1, SH2B2, ITGB2, FOS, IL2RA
Column: Table_2.xlsx-4-_Selected_GSEA_PBMC_Figure_5-Unnamed_51
Caption: a pool of PBMCs (containing equal amounts of total RNA) from three mice ( **Supplementary Table 2**)  Click here for additional data file

Genes (10): NCK2, VAV3, MAPK1, FYN, PTK2, SHC1, PPP3R2, CSK, ITGAM, CYBA
Column: Table_2.xlsx-4-_Selected_GSEA_PBMC_Figure_5-Unnamed_52
Caption: a pool of PBMCs (containing equal amounts of total RNA) from three mice ( **Supplementary Table 2**)  Click here for additional data file

Genes (10): NCF1, ADCY9, PRKCB, AKT3, MERTK, MAPK12, PPP3R2, PPP3CA, JAK3, MAP3K5
Column: Table_2.xlsx-4-_Selected_GSEA_PBMC_Figure_5-Unnamed_53
Caption: a pool of PBMCs (containing equal amounts of total RNA) from three mice ( **Supplementary Table 2**)  Click here for additional data file

Genes (9): MAPK10, CD48, TGFB3, CD81, SH2B3, PIK3CG, AKT3, IL4, CDKN1B
Column: Table_2.xlsx-4-_Selected_GSEA_PBMC_Figure_5-Unnamed_54
Caption: a pool of PBMCs (containing equal amounts of total RNA) from three mice ( **Supplementary Table 2**)  Click here for additional data file

Genes (10): RAC2, HRAS, RPS6KA3, ICOS, MAPK12, NFKBIA, PIK3R2, RICTOR, MAPK14, SH3BP2
Column: Table_2.xlsx-4-_Selected_GSEA_PBMC_Figure_5-Unnamed_55
Caption: a pool of PBMCs (containing equal amounts of total RNA) from three mice ( **Supplementary Table 2**)  Click here for additional data file

Genes (9): CPSF6, PIK3R5, IL4, SOS1, NFAT5, NOS2, NFKB1, CDC42, MAPK8
Column: Table_2.xlsx-4-_Selected_GSEA_PBMC_Figure_5-Unnamed_56
Caption: a pool of PBMCs (containing equal amounts of total RNA) from three mice ( **Supplementary Table 2**)  Click here for additional data file

Genes (9): JAM2, PIK3R1, IL1B, MAPK11, TRAF6, GAB2, PAK4, PIK3R2, CR2
Column: Table_2.xlsx-4-_Selected_GSEA_PBMC_Figure_5-Unnamed_57
Caption: a pool of PBMCs (containing equal amounts of total RNA) from three mice ( **Supplementary Table 2**)  Click here for additional data file

Genes (9): PLA2G2F, MAP2K5, PPP3R2, DGKG, MAPK11, NCF2, FCER1A, ADCY7, NFATC1
Column: Table_2.xlsx-4-_Selected_GSEA_PBMC_Figure_5-Unnamed_58
Caption: a pool of PBMCs (containing equal amounts of total RNA) from three mice ( **Supplementary Table 2**)  Click here for additional data file

Genes (9): MAP3K14, RPS6KA1, VAV3, PPP3CC, VEGFA, CASP3, IFNG, GSK3A, ANGPT2
Column: Table_2.xlsx-4-_Selected_GSEA_PBMC_Figure_5-Unnamed_59
Caption: a pool of PBMCs (containing equal amounts of total RNA) from three mice ( **Supplementary Table 2**)  Click here for additional data file

Genes (9): PPP3CB, VAV3, FGF6, VEGFB, PTPN6, MAP2K7, SHC3, NFATC1, RAF1
Column: Table_2.xlsx-4-_Selected_GSEA_PBMC_Figure_5-Unnamed_60
Caption: a pool of PBMCs (containing equal amounts of total RNA) from three mice ( **Supplementary Table 2**)  Click here for additional data file

Genes (9): SOS1, ADCY1, IFITM1, PPP3CA, CD247, PPBP, RAC1, PPP3CC, IL12B
Column: Table_2.xlsx-4-_Selected_GSEA_PBMC_Figure_5-Unnamed_61
Caption: a pool of PBMCs (containing equal amounts of total RNA) from three mice ( **Supplementary Table 2**)  Click here for additional data file

Genes (9): PTGS2, PIK3R1, MYB, CD79A, PIK3R2, CBL, MAGED1, MAP2K7, PPP3CB
Column: Table_2.xlsx-4-_Selected_GSEA_PBMC_Figure_5-Unnamed_62
Caption: a pool of PBMCs (containing equal amounts of total RNA) from three mice ( **Supplementary Table 2**)  Click here for additional data file

Paper: PMC7996093 (part 1 of 2)
